Source: Rummagene, which extracts columns of genes from supplementary tables. Genes are given as human symbols even where the study used another organism, and not in the table's order.

Genes (1643): PLA2G1B, HDC, ADH6, CYP2R1, COX6A2, CYP11B1, CA4, TXNDC12, SAT1, NT5C1B, PEDS1, PNLIP, MTHFR, PSAPL1, ALPP, NME2, GNPDA1, NUDT9, ATP6V0C, POMK, FOLH1, PAPSS2, HDDC2, NSD1, PTGES3, GBE1, HIBCH, ACAT1, PAFAH1B2, GUCY2F, CSGALNACT2, ALOX12, GAA, GLYCTK, PIGV, GPLD1, PDHA2, B4GALT4, IDH3A, SMPD4, ALDH3A1, ATP5MC3, SPTLC1, FXN, KMT5C, NADK, PLOD2, MGAT5B, PIK3CA, ACER2, MAN2A1, CA5B, PTGIS, SRD5A3, IDO2, PLCE1, ALG11, FH, HNMT, PLCH2, ARSB, CYP27C1, GSTK1, RDH8, CA14, PFKP, AOC3, PMM2, AKR1C3, ST3GAL3, AGPAT5, ST3GAL2, ATP12A, FBP1, GSTM3, PHOSPHO1, KYAT1, EBP, HS6ST3, PRPS1L1, GSTA4, CYP2J2, PIP4K2A, CHIT1, ENPP3, SMYD1, GYS2, HSD11B2, PLA2G6, TKTL1, CHPF, GADL1, ACSBG1, CHST15, HSD17B6, ADH1A, GM2A, NFS1, GAPDH, IDH1, HPD, GPAA1, ACOT7, TPH2, AGPAT4, PIKFYVE, FASN, GUCY1A1, ENTPD4, ST3GAL4, PFKL, ACP5, GALNT18, B3GALT6, FUT7, UGT1A4, UQCRFS1, LDHA, HS3ST1, COX17, PLPP2, ATP5MC1, CHST3, NME1-NME2, GGCT, MAT1A, ENTPD3, PLA2G12B, RDH13, APRT, ENOPH1, UGT1A5, GCNT2, GALNT9, AKR1D1, GCNT3, PGK2, ACP2, GALNT11, LDHAL6B, GALNS, NOS1, MLYCD, TIGAR, GALNT7, PIP4K2B, PIGP, GGPS1, MBOAT1, ATP6AP1, HAO1, OXCT2, UQCR10, GGT1, CAT, ADK, ACYP2, HYAL1, B3GALNT1, NDUFA2, PKLR, P4HA2, COMT, ADCY10, NDUFS6, HSD3B2, GALNT15, BTD, GLS, NDUFS1, DCXR, SPTLC3, CYP2B6, ZMPSTE24, ANPEP, HMGCS2, ENTPD8, MGAT5, HPGD, CPT1A, SULT2A1, PDE8B, INPP4B, CYP4F2, CERS5, NDUFB8, ATP5F1B, DGKH, ST6GAL2, SOAT1, MSMO1, AK5, XYLT2, B4GALT5, ALOX15, SGPP2, SMPD1, COX5B, SIRT7, NSD2, DPYS, COX4I1, CHKB, VNN1, PLAAT2, UGT1A9, PDE6C, AOX1, THTPA, GFPT1, FHIT, HSD17B2, ALG10, ATP5MF, DBH, PRODH, SCD, CYP2W1, NNT, SDHB, GALNT17, DMGDH, GCNT4, NSDHL, AGPS, GALK1, ITPKA, ATP6V1G1, CYP3A5, PI4KB, HSD17B1, NME4, FUT1, VKORC1, NEU1, CYP2E1, GGT5, LANCL1, NPL, LPCAT4, GUSB, HK3, CDS2, GUCY2C, HDDC3, COQ3, SULT2B1, PLA1A, PTGR3, SELENOI, CDA, CNDP2, GSTO2, ACOT4, HMBS, ECHDC1, CYP11A1, PSTK, RFK, ACP1, PDHB, PCBD1, ADCY8, LBR, CPT1B, IDI2, ACSL5, ACYP1, CMPK2, CES1, B3GAT1, GSTZ1, FAR1, INPPL1, PIP5K1C, ASNS, MBOAT2, EZH1, ME2, PLCZ1, PFKFB1, CYB5R1, CA12, MAT2B, CA7, PIP5K1A, ADH7, C1GALT1C1, PLCD3, ALDH1L1, PISD, PDE1B, LDHB, GYS1, PEDS1-UBE2V1, MGAT3, SIRT2, UPP1, NDUFA12, ACHE, ACSM2B, B3GALT4, ENOSF1, UMPS, SIRT4, SQOR, ASS1, CYP17A1, EXTL3, GLO1, CARNS1, PNPLA3, GNPDA2, PDE1C, SGPP1, PLCH1, KMT5A, CYP2F1, GNS, CYP2C9, ABHD16A, NT5C, PYCR1, TMEM86B, PTGES2, CARNMT1, NT5C3A, FUCA2, RGN, CHPF2, PIGU, PSPH, CTPS2, NAGS, NDUFB9, OXSM, PDE10A, NNMT, CP, IDUA, INPP5D, PDHX, PDE6A, PI4K2A, CYP2A7, AMY1B, AK8, AGA, LAP3, B3GNT3, B3GLCT, SLC27A5, HLCS, NT5E, ST3GAL6, PCK1, ACY1, BCKDHB, TPI1, PLA2G2E, INPP5E, MIOX, CYP26A1, GALNT1, PDSS1, COX11, IDH3B, DDC, ACO2, ALG6, DOLPP1, CRYL1, GGH, TMLHE, NEU3, BAAT, RXYLT1, HSD3B7, LDHC, FADS2, LTA4H, EXT1, ATP6V1E1, HSD17B12, MTR, GNPAT, EXTL2, PANK2, NUDT13, RIMKLB, DGKZ, LDHD, PLA2G2D, PLA2G10, DHRS4, ACER3, DCT, UQCRH, COASY, PFKFB4, NUDT5, TAFAZZIN, UGT2B15, ACAT2, ENPP6, ATP6V1C2, ST6GALNAC1, ADCY2, TREH, CHST13, GGT6, CBR3, ABO, SCLY, POGLUT1, MAN2C1, ALPG, ALDH2, ACSM6, ALDH9A1, POFUT2, ACAA2, CYB5R2, GALNT13, OSTC, SARDH, POMGNT2, FNTB, AADAT, SHMT2, AKR7A3, HAO2, COX4I2, NDUFS3, PFAS, DHFR2, ECI1, ADH4, ADPGK, DGUOK, GPD2, P4HA1, PLA2G3, PLA2G4D, DGLUCY, HMGCL, CDIPT, INPP5B, PGAP1, UGT1A10, PCK2, GPX1, NDUFS2, IMPA1, PIGB, CYP27A1, GSTP1, RPE, TH, CMPK1, RFNG, NDUFS4, B3GNT2, BDH1, MAN1A1, OTC, BCO1, GXYLT2, PLA2G2F, ACOT12, LIPC, GOT1L1, ALDH1B1, NIT2, FAR2, CHAT, B3GNT5, CERS3, FECH, ATP6V0A2, AASS, GMPR, CYP27B1, GPX8, AK9, HADHA, GPD1, CDS1, DHRS11, B3GNT4, MANBA, HCCS, XDH, ARG2, CEPT1, CERS2, MOGS, INMT, PIGX, DHODH, CERS4, TXNRD1, SHMT1, COX8C, AGXT2, NDUFS5, GDPD3, MVK, GSTT1, DGKE, OLAH, GALNT8, PGD, BST1, DNMT1, NSD3, PKM, ST3GAL1, CHPT1, GPX4, MGAT4B, PPA1, PIGT, HEPHL1, ELOVL4, PGM2L1, RIMKLA, HSD17B3, ASMT, CYP3A4, ATP5F1A, GFPT2, BCAT2, MOCS2, FUT3, AK4, ALDOB, OGDH, NDUFB7, CA3, THEM5, UQCRC1, ALLC, SGMS1, ARSA, INPP5K, AK1, CHST7, LALBA, JMJD7-PLA2G4B, AHCYL2, FUT6, LPGAT1, NAT1, GCLC, ENTPD2, TCIRG1, FUCA1, ARG1, ASPDH, HSD17B8, HACD3, ALDH4A1, CAMKMT, AMDHD1, RBKS, CBR4, RCE1, PDHA1, AMPD2, FAHD1, GCAT, PRODH2, UAP1, NME7, PIGZ, AGK, PCCB, CYP24A1, SDSL, SRD5A1, HEXB, CYP2A13, TYR, CHURC1-FNTB, TALDO1, GBGT1, CANT1, PI4K2B, RENBP, AGXT, ACOX1, CYP1B1, GLUD1, GBA2, GALE, GDA, UPB1, UGT2B17, THEM4, POMGNT1, PFKM, ETNPPL, VNN2, MOCOS, SEPHS1, DGKA, NDUFB6, ACADVL, CERS1, RETSAT, PRDM6, XYLT1, GYG2, ENO2, DHRS3, BLVRA, CBR1, NDST1, ALAS2, RRM2B, GK, DDO, HYAL2, POC1B-GALNT4, KDSR, PDE4A, ALDH8A1, NDUFB10, PNPLA2, AKR1C2, GCDH, DGAT1, PIGW, MTHFD1, ACO1, EPHX1, PLCD4, ASPNAT, RDH12, PNLIPRP3, PTGS1, ATP5F1D, OGDHL, UXS1, NDUFV1, HSD11B1, GANAB, SMPD3, CHDH, ST6GALNAC5, IPPK, PSAP, ASAH1, AMD1, ATP6V0D2, IDS, SCP2, CYB5R5, IMPDH1, GPX5, GNMT, ST20-MTHFS, PC, KHK, TST, FKRP, AKR1C1, HOGA1, FIG4, SDHA, ENGASE, ALOX15B, FGGY, PDE6B, HEXA, PFKFB2, HMOX1, ENTPD5, BPNT2, SYNJ2, HKDC1, RDH16, UCKL1, SRM, CHST8, PANK3, GLCE, TECR, GPAT2, ATP6V1E2, APIP, HYI, PIK3CG, PLA2G4C, MPPE1, GUCY1B1, GMPS, DPAGT1, ASRGL1, CHST10, PIGC, AMY1C, PCBD2, NDUFA1, HACD4, ACSS3, PRDM16, SETD7, CYP7B1, FMO3, DDOST, ENO3, SMOX, ACSL1, NAGK, AACS, MCCC2, ADCY4, INPP5A, RDH5, GAD1, COX7C, MTMR8, CHST1, INPP5F, MPI, PTEN, ATIC, HMGCLL1, PLAAT3, ENO4, GSTA2, IMPDH2, NDUFA10, GALNT3, CA6, ST6GAL1, EPHX2, LRAT, CHST6, ELOVL7, ACSM4, FUT9, AANAT, LPIN3, TKT, ACSM1, HPGDS, ALOXE3, ALAS1, ST3GAL5, COX8A, CRPPA, PYGB, RPIA, PMVK, HADH, ATP6V1D, PDE3A, LCLAT1, GART, SPHK2, NOS2, PDE1A, PDSS2, MAGT1, CHST12, SMYD3, HMGCS1, EZH2, LPL, PLA2G2C, NAMPT, MARS1, HSD3B1, DPM3, GOT1, PPCDC, KMO, PLOD3, RDH10, PNPO, SQLE, NDUFAB1, COLGALT1, SETD1A, MAN1A2, GPT2, PGP, NMRK2, SDHD, DOT1L, ATP5MC2, NDUFV3, COX6C, PRXL2B, UGT2A1, B4GALT1, AK7, SETD2, SYNJ1, CYP26B1, NDUFS8, ST6GALNAC4, MARS2, AWAT2, CYC1, ASPA, ATP6V1G2, SUCLG2, NDUFB3, NTPCR, CYP39A1, EOGT, IDNK, B4GALT3, NAPRT, ATP6V0E2, PLPP1, HK2, NANS, MECOM, HSD17B7, HAAO, ITPKC, COX7B2, PI4KA, B3GALT5, SIRT1, LIPG, GPD1L, CYP2D7, KL, ENPP2, ALG13, CBS, PIGQ, PGK1, AFMID, DEGS1, HSD11B1L, ACSL3, GSTA3, PAH, GSTM1, ECHS1, HS3ST5, PHGDH, BHMT2, NDST3, GCSH, UGT2B7, GCH1, EHHADH, NDUFB2, ADCY7, GALNT2, UQCRHL, SEPSECS, GRHPR, COX7B, PCYT2, GSTM5, LPCAT3, LCAT, BCAT1, GALNT12, PLA2G5, AKR1C4, NME3, GFUS, PDE6H, ACSL6, DPYD, LPCAT2, FNTA, CKB, GYG1, UGT1A8, ENTPD1, A4GALT, CAD, GALNTL6, GATM, DCTPP1, ATP5PD, KYAT3, DPM1, UROD, PDXP, OGT, RPE65, ALOX12B, ST8SIA1, ASAH2, HSD17B10, PNPLA6, ENPP7, GALNT14, ADSS2, TPMT, ADI1, PCYT1A, AMDHD2, FUT8, B4GALT7, B3GNT7, PLPP5, ACSS2, CYP2S1, ACMSD, HS6ST1, ALDH3B2, FTCD, SIRT3, GAL3ST1, PTGR1, ADCY9, TM7SF2, PGLS, GLA, HS3ST3B1, ALDH6A1, MTHFD1L, PGAM2, PNLIPRP2, GOT2, ACSM3, GPX3, HPRT1, ADSL, UGT2B28, PLCB2, CES2, URAD, ATP5PF, INPP4A, B4GALNT2, PYGL, ISYNA1, AOC2, PLD4, CHKA, GALNT16, PLCB1, SUV39H1, HGSNAT, PIP5K1B, NME6, PAFAH1B1, CYCS, PNPLA4, PNLIPRP1, PTGR2, PCYOX1, PEMT, NDUFA8, COX6B2, COX5A, DNMT3B, GPX6, NUS1, IVD, IL4I1, MTMR4, UCK2, ACACB, AMPD1, MVD, NEU4, AK3, PDE6D, MPO, NDUFB5, ST6GALNAC3, CSGALNACT1, PHOSPHO2, PAICS, PTGES, PDE11A, MDH1, PGS1, ETNK2, INPP5J, SETD1B, CKMT2, IDO1, DHRS4L2, UGT2B10, SPR, MTMR1, FCSK, NMNAT3, KMT2E, PDE2A, ITPK1, SUOX, HSD17B4, ATP6V0E1, P4HA3, CHST2, AUH, GCNT1, HSD17B11, PGAM1, PIGK, GANC, NDUFA9, ACOT8, PLA2G15, CKMT1B, ACSM5, ADH1C, SOAT2, FPGT, PYCR3, FLAD1, PIGO, GDPD1, STS, CDO1, MRI1, PYCR2, UGT1A1, UCK1, ENTPD6, NPR1, ITPKB, AHCY, GGCX, CYP3A7, MMUT, LPIN1, DHRS9, DGKK, G6PC1, AMPD3, ENO1, SMPD2, NPR2, STT3A, AOC1, IDH3G, HS2ST1, AMACR, CYB5R4, SEPHS2, FDFT1, GPX2, UGT1A6, ACAA1, DLAT, ACSS1, NDUFC1, B3GALNT2, CA13, SULT1E1, PCCA, CHAC1, PDE7A, HYAL4, UQCRC2, TXNRD2, DPM2, NMRK1, UST, CHIA, UGT2B11, B4GALNT4, FMO5, HIBADH, PLPP4, FUT5, PLCG1, UGT2A3, VKORC1L1, XXYLT1, ABAT, SIRT5, ENPP1, HMGCR, PGM2, DLST, HEPH, GALT, EXT2, ADCY6, HS3ST2, MOGAT1, ADA, NUDT12, GMPPB, GSR, COLGALT2, ASL, ETNK1, PIGM, PRPS2, HK1, ST6GALNAC6, GBA1, MGST1, NMNAT1, MECR, ALG10B, ATP6V1C1, ATP5ME, ATP6V1B2, LYPLA2, FUT2, COQ2, ITPA, AGPAT2, ACADS, GMPPA, RRM1, ALDH1L2, B3GALT1, CH25H, PIGH, MTMR14, PIGF, ALPL, TPH1, AKR7A2, MTAP, GALNT4, NUDT16, DERA, ADO, MGAT4C, PLA2G12A, LIPT1, UGT8, NDUFS7, PFKFB3, PDE3B, NT5C1B-RDH14, PAFAH1B3, SUV39H2, H6PD, ALDH1A3, B4GAT1, DHCR7, LFNG, CRLS1, MFNG, ATP6V0D1, GBA3, ACSBG2, AKR1A1, BHMT, FMO4, LIPF, ATP5PO, PIK3CB, ASH1L, OCRL, SMS, CYP2U1, UGT1A3, CHSY3, CYP1A1, PIK3C2A, HS6ST2, DSE, COX7A1, TPO, INPP1, NEU2, CSAD, PPCS, PRDM9, GALNT5, FMO1, ELOVL2, DGKQ, PIK3CD, SRR, ACOX3, CYB5R3, ACADL, PHYKPL, B3GAT3, COX7A2L, CHST9, FBP2, B4GALT2, GNPNAT1, DUT, PLA2G4A, QPRT, AKR1B1, FADS1, PSAT1, HPSE, AKR7L, PDXK, FAH, TK2, UGCG, OXCT1, ATP6V1B1, DAO, GALC, GMPR2, NOS3, LIPA, NDUFB1, CYP4F8, PLCB3, ADCY5, COQ6, ALDH18A1, GAMT, PLB1, ATP6V1F, OAT, PLPP3, CYP46A1, CYP7A1, GPT, GALNT10, MIF, G6PC3, MGAT4A, MAN2A2, AGPAT1, CKMT1A, COQ7, MOCS1, LIPT2, ME1, NDUFA11, ACOT2, MPST, ALDH1A1, PTDSS1, PCYT1B, CYP2C18, CHST11, ALDH1A2, GALK2, PIGY, NDUFV2, GUCY1A2, LIAS, OPLAH, CTH, HPSE2, AMY1A, IDH2, AMT, ATP5F1C, CPT2, DHCR24, MTMR6, PLA2G2A, PPA2, PNPLA7, PRDM7, CA2, UGT1A7, GMDS, POMT1, STT3B, ME3, COX15, MOGAT2, PAFAH2, NME1, ATP5PB, ATP4A, AASDHPPT, PTS, PIP5KL1, UGT2A2, PRUNE1, DHFR, BPGM, KMT2C, PTGDS, L2HGDH, CHAC2, ELOVL5, CNDP1, MCCC1, NDUFC2-KCTD14, NAGLU, ATP5F1E, PANK1, LACC1, PIGS, PDE9A, PLD3, CYP2C8, GLS2, SGMS2, COX7A2, SCD5, UPP2, PIGA, L3HYPDH, PIGG, B4GALT6, EXTL1, ELOVL6, LTC4S, LARGE1, PAPSS1, CPOX, SACM1L, PPOX, DLD, ASMTL, FKTN, UROS, ADPRM, PLCD1, NADK2, NDUFA5, DHDH, MBOAT7, RPN2, CYP21A2, PDE7B, PDE4B, TYRP1, MAN1C1, DAD1, ACSM2A, ATP6V0B, HS3ST3A1, AGMAT, TUSC3, DGKB, PLA2G4F, CA9, ALG5, CYP8B1, ADH5, C1GALT1, PGM1, SGPL1, PMM1, CYP1A2, GALNT6, SDR16C5, MAOA, MGAM, GSS, PIGL, FDPS, HACD1, B3GALT2, ACAD8, BLVRB, EARS2, CD38, G6PD, ALDH5A1, PTDSS2, CA5A, NDUFB11, UAP1L1, GPCPD1, ACACA, KMT5B, GPI, B3GAT2, ATP6V1H, CA8, ALPI, ACSF3, LYPLA1, DGKG, GALM, SGSH, DOLK, NADSYN1, MTFMT, MAN1B1, GXYLT1, UROC1, GGT7, COXFA4L2, NDUFC2, HMOX2, MAT2A, PRPS1, ACADM, GSTA5, TYMS, TGDS, SAT2, COXFA4, PLA2G7, CMAS, TDO2, LCT, NAT2, ATP5MG, SETMAR, PDE6G, TKFC, DTYMK, PLD1, BCKDHA, NUDT2, MINPP1, HAGH, LARGE2, COQ5, SI, SELENBP1, ST6GALNAC2, ALG1, LPIN2, GAD2, ALDH7A1, PDE4D, DBT, ECI2, MDH2, UGT2B4, HYKK, AHCYL1, ACOT1, GSTT2, PNMT, ATP4B, PLCB4, ATP6V0A4, GSTM2, NT5C1A, EHMT2, ACADSB, CS, NT5C2, NANP, PIP4K2C, MTHFD2, MTMR3, CYP19A1, RDH11, PIK3C2B, MTHFS, NDST2, SPTLC2, G6PC2, MGAT1, GSTM4, ADH1B, GLB1, ALG12, GUK1, PRDM2, AKR1B15, LSS, DHDDS, NT5M, ALG9, SHPK, CPT1C, CHSY1, POMT2, AKR1B10, PDE4C, GLDC, ODC1, ETHE1, GLUL, PNP, MGST3, ALG14, FUT4, SRD5A2, SORD, PDE5A, ALG2, DCK, CHST14, TKTL2, MAOB, CPS1, PLA2G4E, NAGA, MTHFD2L, PIGN, LDHAL6A, GK2, MTMR2, NQO1, GPAM, PLCG2, IPMK, ALG3, ACOX2, MAN2B2, UQCR11, PPAT, MTM1, MOGAT3, CYP2D6, CYP11B2, PLOD1, HAL, ALDH3A2, DGAT2, ADA2, GPAT4, PGM3, TK1, ENPP4, DGKD, IMPA2, SPAM1, PDE8A, COX6A1, QDPR, GCK, BBOX1, NT5C3B, COX6B1, TPK1, PTGS2, UQCRQ, TYMP, DEGS2, ELOVL1, ALG8, ALDH3B1, NDUFA13, AGL, SUCLA2, GCLM, NDUFB4, SETDB1, SPHK1, SIRT6, KMT2A, ELOVL3, ATP6V1A, FPGS, ALDOC, CKM, UGDH, B4GALNT3, CYP51A1, DCTD, NDUFA3, LHPP, ADCY1, PYGM, GSTO1, MGLL, PLD2, RPN1, PGAM4, NDUFA6, MGAT2, HACD2, CHST4, GPHN, NDUFA7, AZIN2, ST8SIA5, ABHD14A-ACY1, UGP2, POFUT1, TAT, XYLB, GNE, PIPOX, MGST2, CEL, CYP2A6, SUCLG1, SDS, ACSL4, AMY2A, PPT1, DNMT3A, MMAB, GAPDHS, ALDOA, CTPS1, CERS6, GSTA1, SETDB2, CYP4F3, ALAD, DGKI, BPNT1, SDHC, MTMR7, CERK, CA1, ACLY, IDI1, ATP6V0A1, GSTT2B, DSEL, AGPAT3, PIK3C2G, HADHB, AK2, ATP6V1G3, NAT8, HGD, KYNU, GUCY2D, SC5D, MCAT, ALOX5, ICMT, HEXD, SLC33A1, CYP2C19, MCEE, ADSS1, PRDX6, LRTOMT, GPX7, PPT2, GLUD2, SMYD2, B4GALNT1, HYAL3, NMNAT2, TMEM258, DHTKD1, TBXAS1, MAN2B1, UQCRB, COX10, PIK3C3, PLA2G4B, ACER1, AMY2B, NDST4, CYP26C1
Column: 41598_2024_76280_MOESM2_ESM.xlsx-Table_S6-Supplemental_Table_S6_List_of_KEGG_metabolic_pathway_genes_used_in_kidney_analysis; 41598_2024_76280_MOESM2_ESM.xlsx-Table_S6-Unnamed_2

Genes (207): ST6GAL2, B3GALT4, UAP1L1, GPX8, NDST4, RPN1, XYLB, HCCS, MGLL, SPTLC1, NUDT13, PGM2L1, AFMID, PLA2G3, TYMP, AKR7L, PLA2G12A, ATP6V1F, FECH, BDH1, AKR1D1, ST6GALNAC5, PDE1B, ALOX5, NME2, IDNK, PLPP1, THEM5, GPX2, DCTD, PLA2G6, HOGA1, ACADSB, GCAT, SDHB, PYGM, CYP2S1, RFK, GALNT9, PHOSPHO1, MTHFD1L, HK2, IL4I1, PGD, CANT1, DBT, PGM2, GSTM5, CYP2A6, MOGAT1, CYP39A1, POGLUT1, GUCY2D, NMNAT1, ALDH5A1, MTMR7, ACSBG2, CYP26C1, PLPP2, ALDH1A3, DGKK, PCYT1B, GALNT12, ALDH6A1, PTGES3, DTYMK, GPX1, SYNJ1, B4GALT3, GCNT3, CNDP1, PCYT2, TXNDC12, ABAT, GALNT7, DBH, NADK, BCKDHB, GFPT1, FPGS, CHST15, GALNT13, TPH2, ADPGK, FMO5, TUSC3, ACOT12, TCIRG1, ZMPSTE24, VNN2, PAPSS1, TK1, CARNS1, CYP2E1, IDH3A, PRDM7, ST6GALNAC6, KYAT1, PISD, IDO2, PTGES, ADH5, DOT1L, FUT8, IMPDH2, ELOVL1, CA13, GLB1, PMM1, MCCC2, B4GALT5, HPRT1, CA5B, MAOB, ALDH1L1, IVD, DGAT2, NNMT, CERS3, ADCY2, PLCH2, ACOX1, AHCYL1, B4GALT7, GAD1, ABHD16A, ETNPPL, AOC1, SGPL1, GNPNAT1, SOAT1, PGK1, ACER2, ACAT1, NAGK, NME7, HYAL3, SGMS1, NUDT16, GANAB, ASRGL1, GYG1, DDOST, LDHD, ATP6V0E1, GSTT1, MOCOS, RGN, STS, EXT2, MMUT, ALDH3B2, ACHE, GMPPB, ADA, INPP1, PRODH, CP, HS3ST1, AOC3, ADCY8, ALDH7A1, CTPS1, CKM, PIGT, EPHX2, LIPG, CEL, PYGB, GPT, ACACB, NEU4, MGAT1, ALDH18A1, PDE2A, CHAC2, SMOX, LFNG, ATIC, GYS2, HEXB, HS6ST2, RPN2, DHTKD1, DCTPP1, LPL, TYRP1, PRUNE1, DGKA, AMD1, AASS, MINPP1, CHPF, LDHA, LPIN2, ACSL6, FCSK, ST6GALNAC4, VKORC1, SGPP2, AK5, KL, MAN1B1, PNPLA7, AUH, GGT7, ADO
Column: 41598_2024_76280_MOESM2_ESM.xlsx-Table_S7-Supplemental_Table_S7_List_of_genes_from_male_high_versus_low_SKM_clusters

Genes (5): SETD2, MTOR, PBRM1, VHL, BAP1
Column: 41598_2024_76280_MOESM2_ESM.xlsx-Table_S11-Supplemental_Table_S11_Analysis_of_enrichment_of_selected_somatic_mutations_in_in_male_and_female_BCAA_F-ATPase_and_V-ATPase_groups

Genes (716): ALDOB, ACSM4, CHST4, DHCR24, CA12, ACADSB, UCK1, GPT, GBA3, B4GALT2, ACAT1, ALOX12, CHSY3, ACOT8, VNN1, EXT1, FNTA, EPHX2, B3GALT2, ATP5MC1, CYP46A1, DHFR, BCKDHB, GFUS, CES1, FUT4, ADPRM, AGPAT1, GNPAT, ACSS2, UGT1A1, DHFR2, GPX6, UGT2B28, GPD1L, CHAT, GSTA1, AGPAT2, CHSY1, GLUL, BLVRA, ACADVL, FAHD1, ATP6V0A2, CARNS1, ABHD16A, ELOVL1, GPX3, DERA, DGAT2, CD38, ENO1, ACYP2, ACSM2B, ALOX15B, FLAD1, DMGDH, ADH5, GMPS, GALNT10, GLUD2, DGKD, GCNT3, GPD2, AMY2A, FUT9, UGT1A8, ETNK1, DLAT, GCK, GRHPR, UGT2A3, GALNS, GOT2, B3GNT3, ACAA1, GPAT2, CHKB, BST1, DNMT3A, DGKB, CBR3, AGXT2, ECHDC1, ENTPD6, HDDC3, FPGS, EARS2, AOC3, ACSM3, ATP5PO, B4GALNT3, CHST9, DGAT1, GUCY2C, ADH1A, DHRS4, CKM, B4GAT1, ACOT7, ALG8, AMACR, GALNT15, ACSF3, GPX4, ACP2, DPM2, GALNT16, GALNT2, GALT, BPNT2, ATP6V1B1, CDA, ADSS1, DGKA, DGKH, GAPDH, GMPR2, GGCX, UMPS, ALPI, UGT2B15, XXYLT1, GDPD3, ADCY10, CYP19A1, UGT2B7, CA3, ACER3, UXS1, GXYLT1, ATP6V1E2, UPP2, CYP3A5, DSE, CAT, G6PC3, ENTPD2, CHDH, EZH1, ENPP7, FAR2, B3GALT5, UQCRC2, GSTA2, ATP4A, ACSM2A, UGT1A10, ATP6V0E2, UCK2, ENO4, CHST6, GGT7, HADHB, ECI1, ETHE1, GAL3ST1, DPYD, ATP5MG, GALNT7, B4GALT4, ADCY9, GGT5, BTD, HEXD, GSTA5, AACS, ARSB, GBA1, ASAH2, UGT2B4, VKORC1, AWAT2, UQCRFS1, ATP5PB, HAL, UGT2A2, GLB1, AMD1, CAMKMT, CHST7, UGT8, GAD2, HEXB, FTCD, UQCR11, AGXT, HCCS, FPGT, GDA, B3GNT5, GALNTL6, GSTM5, FBP1, ENGASE, ENPP6, ADCY7, ADCY2, FMO4, ACHE, ACER1, FKRP, FDFT1, ADCY8, GNPDA1, GOT1L1, FADS1, GNPNAT1, GNMT, CERS2, CHPT1, CEL, GYG2, ACAA2, HEXA, CH25H, DOT1L, CYP1B1, CERS3, ACY1, XDH, ALG11, BLVRB, CAD, GALNT9, B3GNT2, ENPP4, ALOX15, CA5A, ACSBG2, BPNT1, AMPD2, DHTKD1, XYLB, ALG1, CA9, ATP5MF, B4GALT6, ADI1, GALK1, FHIT, ELOVL4, B3GAT3, CA1, ALPP, GLO1, ALPG, FUT8, ENOPH1, ACSM6, GART, ATP5F1E, G6PC2, CA7, ACOX3, GALC, GDPD1, B3GAT2, DHRS11, ELOVL5, ACO1, ATP6V1F, ASMT, AMPD3, DGLUCY, ADCY5, FECH, ADSL, FOLH1, GGH, ASPDH, GMDS, UQCRQ, AOX1, ETNK2, CYP1A1, DHCR7, B3GALT4, HEPH, CA14, UGT2B17, CYP3A4, ACOT12, CHURC1-FNTB, ALDOC, GBA2, CARNMT1, CHST11, B4GALT1, AOC2, ENOSF1, EXTL3, GUCY1A2, GBE1, B4GALT3, CHST10, FGGY, DPM3, GPX8, ASRGL1, ATP5F1A, CA13, ELOVL7, UGT1A3, CEPT1, ATP5F1B, CA5B, FNTB, ADO, HAAO, GSTO1, CHPF, CHAC2, CA6, FIG4, GUCY1A1, GK2, ALOX12B, B4GALT7, CES2, BCO1, CDIPT, ATP5F1D, ATP5MC3, GSS, H6PD, C1GALT1C1, GMPR, FASN, XYLT1, FUT1, ATP5PF, ATP4B, ATP5ME, ALDH8A1, ACACA, GSTA4, HGD, ACSM1, ALDH9A1, GADL1, APIP, UGP2, UGT2B11, CHST2, GCH1, GPI, UPB1, AGMAT, ARG2, CHST14, UGT1A5, GPX1, BHMT2, CERS4, GCNT2, ADH1B, ALG10, ASS1, ATP6AP1, ASPA, VNN2, FUCA1, ADCY6, GANC, CDS2, AMPD1, ATP6V0A4, GM2A, GCLM, CHST8, BBOX1, AGPAT4, ANPEP, GLCE, ECI2, FMO1, GFPT2, DNMT1, ATP6V1H, CA2, ACOX2, DGKK, UGT1A7, ADA2, GXYLT2, GGPS1, GSTM1, APRT, GALK2, GYS1, DGKE, CYP3A7, CHST15, DGKZ, GPX2, ACP1, GYG1, GALNT1, GALNT8, ADH4, ATP6V1C2, UGT1A4, GSTP1, DGKG, GUCY2F, UROS, ELOVL3, ALG3, C1GALT1, ACSL5, GBGT1, ENO2, ACSL1, GATM, AADAT, CA4, DOLK, CHST3, ACOX1, FUT2, AGA, ACAD8, HACD1, DUT, GAMT, ALG6, GAD1, GCNT1, B3GAT1, AGK, GALNT3, GPX7, ADCY1, GUCY1B1, G6PC1, HDDC2, GNS, AMDHD1, GSTZ1, ACP5, UAP1L1, ADK, DPAGT1, ACSL6, GPAA1, FUCA2, GALE, AMY1C, EOGT, AGPAT3, FUT5, URAD, ALG14, ADH6, ATP6V1C1, ADA, CDS1, ATP6V1A, AMT, B3GNT4, FUT6, ENTPD1, DHRS9, UQCRB, DEGS2, CYP1A2, GNE, FBP2, FUT7, GPCPD1, DLD, CHST1, GALNT18, ENO3, GLUD1, UAP1, GGT6, ACSS1, AOC1, ACOT1, AUH, FADS2, ACSS3, DGKI, ACSM5, AGL, GCDH, ATP6V1G2, ACOT2, EHMT2, CHAC1, DLST, GUCY2D, DPM1, GSTT2, ACADM, CBS, ENTPD4, CHIT1, GLDC, ALDH1B1, AMY1B, FAH, ETNPPL, HADHA, DGUOK, ACLY, DHRS3, ACSBG1, B3GNT7, CDO1, GCSH, BHMT, GALM, ARG1, ATP5F1C, AGPAT5, ASL, ATP6V1E1, CKB, ACO2, B4GALNT1, ADH1C, CBR4, FUT3, GSTM4, CERS5, ACAT2, ACSL3, GMPPB, GALNT5, UGT1A6, ECHS1, ALG2, ATIC, AGPS, DHDDS, ENPP3, ACER2, GPLD1, ATP6V0E1, ACYP1, ATP6V0D1, ASAH1, ATP12A, CANT1, ZMPSTE24, BPGM, FKTN, HDC, CA8, GCAT, GANAB, GCNT4, ATP6V0C, CHIA, GOT1, GPAM, GAPDHS, GAA, GMPPA, EHHADH, CHST12, ACMSD, GALNT17, GYS2, HEPHL1, GGT1, BDH1, GFPT1, UPP1, GALNT14, A4GALT, B4GALNT4, EXTL1, FMO5, DNMT3B, ATP5PD, GALNT6, GLA, GALNT13, B3GALT1, EXT2, DHRS4L2, ACACB, GSTA3, ADCY4, ELOVL6, FXN, UGT2B10, ALG12, HGSNAT, DSEL, GUSB, AFMID, DTYMK, UQCR10, GALNT12, UROD, ENTPD5, G6PD, ALPL, B3GALNT1, ATP6V1B2, GPX5, ALLC, AZIN2, ALOXE3, ENPP1, GCLC, UQCRH, UQCRC1, GSTT2B, B3GALT6, EPHX1, EZH2, GSTO2, BCAT2, ADSS2, HACD3, ASNS, ATP6V1G3, ARSA, ASH1L, B3GLCT, ALG5, AMY1A, DGKQ, BCAT1, UQCRHL, GPT2, ATP6V1G1, GALNT4, ENPP2, CHPF2, GALNT11, ATP5MC2, DHODH, UROC1, GSTM2, FAR1, CBR1, ALDH7A1, UGT2A1, UGCG, CHKA, ACSL4, ACOT4, VKORC1L1, GLS2, XYLT2, CERK, HAO2, BAAT, GSR, GLS, HADH, ABO, DOLPP1, UGDH, FH, ACADL, EXTL2, B3GALNT2, GPAT4, GPD1, GLYCTK, ASMTL, HAGH, ALG13, ALDOA, ALDH6A1, BCKDHA, ATP6V0D2, ADPGK, ATP6V1D, ELOVL2, HIBADH, UCKL1, GK, ADH7, ENTPD3, ATP6V0B, CERS6, ENTPD8, CERS1, ALG10B, B4GALNT2, ALOX5, HACD4, AMDHD2, GGCT, CHST13, B4GALT5, ATP6V0A1, HAO1, EBP, FCSK, UST, DPYS, GSTM3, DHDH, FDPS, GSTT1, AMY2B, GSTK1, UGT1A9, FMO3, HACD2, GNPDA2, ABHD14A-ACY1, GPHN, ALG9, GUK1, ACADS
Column: 41598_2024_76280_MOESM2_ESM.xlsx-Table_S12-Supplemental_Table_S12_List_of_genes_from_female_high_versus_low_SAT_clusters

Paper: PMC11541764
